Paper: PMC12808929
Gene lists read by software from the paper's tables and supplementary files (Rummagene). Names were converted to human gene symbols, whatever the organism studied; row order is not kept.

Column: CTM2-16-e70596.nxml-TABLE_1-Protein
Genes (5): ATG7, ATG4B, GORASP2, ULK1, AKT1
